Paper: PMC11045125
Gene lists read by software from the paper's tables and supplementary files (Rummagene). Names were converted to human gene symbols, whatever the organism studied; row order is not kept.

Column: ppat.1012132.s013.xlsx-Sheet1-Unnamed_0
Genes (28): DUSP3 IL10 IL10RA IL10RB IL21 IL21R IL6 IL6R JAK1 JAK2 JAK3 PTPN1 PTPN11 PTPN13 PTPN2 PTPN6 PTPRC PTPRE PTPRN2 SOCS1 SOCS2 SOCS3 SOCS4 SOCS5 SOCS6 SOCS7 SRC STAT3
